Paper: PMC12562942
Source: Rummagene, which extracts columns of genes from supplementary tables. Genes are given as human symbols even where the study used another organism, and not in the table's order.

Column: insects-16-01008.nxml-Table_1-Gene_Name
Genes (7): ADK BTF3 GAPDH RPL10 RPL27 RPL32 RPS3
